Paper: PMC2584123
Source: Rummagene, which extracts columns of genes from supplementary tables. Genes are given as human symbols even where the study used another organism, and not in the table's order.

Column: db08-0645_db08-0645[1].suppl.doc-0-Table_S1
Caption: Online-Only Appendix
Genes (160): ACSS2, ADNP, AFG3L2, AGO3, AGPAT4, AKAP7, AMPD3, AMPH, ARHGAP12, ASCC2, ASCC3, ATF1, ATP9A, BEX4, BHLHE41, BICRA, BMP4, BPIFC, BSN, C19orf25, CAB39, CBX1, CCL19, CCN2, CCR7, CDK12, CLSTN3, COIL, COPRS, CPSF6, CREBBP, CRY2, CSTF2T, CTNNBIP1, DDB1, DGKI, DHCR24, DNAJC24, DNAJC5, DOCK1, E2F1, EAF1, EDA2R, ELK3, EMB, ENPP4, ESCO2, FAM167A, FAN1, FASLG, FGF14, FHOD1, FLRT2, FOXJ3, GCSH, GGA2, GJA5, GLG1, GNAI1, GNPAT, GPC6, GSN, GSTM5, HDAC7, HDHD3, HNRNPA3, IARS1, ILRUN, INHBA, INS, INSIG2, ITGBL1, JOSD2, JUNB, KDM4A, KIAA1671, KLHL18, LATS2, LCLAT1, LRRK1, LSM14A, MALSU1, MAP2, MAPK10, MBD4, MED26, MNT, MOB3C, MORC4, MTPN, MYADM, NDFIP2, NEIL3, NFIC, NLGN4X, NR1D2, NREP, NUP153, OBI1, PALM2AKAP2, PARVA, PDCD4, PDGFA, PDGFRA, PFKFB2, PIGS, PLA2G7, PLEKHA6, PODN, POMT2, PPP1R1C, PSD4, PTP4A2, PTPRF, RAB28, RAB3C, RAP2C, RDX, REC8, REEP4, REG1B, RFX3, RIC8B, RNF111, RPH3AL, SH3GL1, SHISAL1, SIGMAR1, SLC1A5, SLC35B1, SLC6A17, SLC9A8, SNX3, SNX7, SORBS1, SPAG7, SPRY1, SRF, SSH2, SSR1, STK36, SUSD4, TBC1D8, TCEAL8, TEF, TNFRSF21, TRPM4, TTI1, TUBB6, TXNDC5, UBE2H, UBE2L6, UROS, VAC14, VGLL4, ZBTB1, ZFAT, ZFHX2, ZFX, ZXDB

Column: db08-0645_db08-0645[1].suppl.doc-1-Histone_H3K9me2_altered_gene_candidates_CpG_Array_2
Caption: Online-Only Appendix
Genes (109): ADPGK, ANAPC4, ANKRD9, AR, ARAP2, ARHGAP25, ARL1, ASCL2, ATP5F1C, BARHL2, BARX2, BCKDHB, CACNA2D3, CADM3, CATSPERT, CBY2, CCDC170, CCDC181, CCNA1, CCSER2, CD55, CDH12, CHD1, CITED2, CNTFR, COL5A3, CPLX4, CRAMP1, CSMD3, CXCR4, CYP2E1, CYSLTR2, DLG1, EDA2R, EIF3B, EPHA10, ETS1, FAM3C, FAM89A, FARP1, G0S2, GRPEL2, HOXD4, IDE, IGF2BP1, IGFBP7, IGFL2, INSM1, IRX1, ITPRID2, JAG1, JRKL, KIF26B, LGI2, LHX5, LNPK, MANEA, MAP2K6, MDGA2, MFSD1, MLF1, MMP25, MRPS18A, MYRIP, NEK1, NKX2-8, NMU, PARP8, PAX7, PCSK1N, PEMT, PGRMC1, PIP5K1A, PLA2G4B, PRDM8, PSIP1, PTCH1, PTPDC1, RAB21, RAB3C, RAD51, RBM19, RHOBTB1, RHOQ, RNASET2, RPP21, RWDD1, SHCBP1, SLC25A15, SNAP91, SNCA, SNRNP200, SP5, SPTSSB, TAFA5, TENT4A, TMEM204, TNFAIP3, TPR, TRH, TRIM7, TRIP4, TXNDC11, USP37, UXS1, WNT1, WNT5A, ZNF444, ZNF665

Column: db08-0645_db08-0645[1].suppl.doc-2-Table_S3
Caption: Online-Only Appendix
Genes (27): ATP6V1B2, CAMK4, CERK, CSF2, DCC, DNM3, EPHA3, FTSJ1, GARRE1, GRIN2A, IFRD1, IL38, INO80C, MB, MYO3B, OR11A1, OR4B1, OR6F1, PSG7, SF3B2, SSTR5, TGM5, TNF, TRIM13, TTC14, USP10, ZNF7

Column: db08-0645_db08-0645[1].suppl.doc-2-Histone_H3K9me2_altered_gene_candidates_Promoter_Array
Caption: Online-Only Appendix
Genes (30): ADH1B, ARPP19, C1QL3, CER1, CPT1C, DMD, ENTPD1, FBXW2, FOLR1, GARIN2, GRIK2, IFI16, IL1A, KHNYN, MAP4K4, MOCOS, NTNG1, OR1E2, OR56A1, PIGZ, PRRG2, REPS2, SEC61G, SMC4, SRY, TECTB, TMPRSS11B, TRIP13, UBE2N, ZNF471

Column: db08-0645_db08-0645[1].suppl.doc-2-Histone_H3K9me2_altered_gene_candidates_Promoter_Array_1
Caption: Online-Only Appendix
Genes (28): ADAMTS7, ARHGAP28, C1orf210, CEP72, CMTR1, CORO2A, DAGLA, DLX5, EMCN, FBXO9, GPR17, HSD11B1L, MAGEC2, MGST1, NTN3, OR13H1, OR52I2, PHYHD1, PRAMEF4, RBMY1F, SCYL3, SLCO2B1, SRA1, TAS2R5, TMEM44, TRIM4, UBE2A, ZNF408

Column: db08-0645_db08-0645[1].suppl.doc-2-Histone_H3K9me2_altered_gene_candidates_Promoter_Array_2
Caption: Online-Only Appendix
Genes (25): ADAM30, BZW1, CDR2, COL21A1, DICER1, DISC1, ELMO1, GOLGB1, HOXA9, LMAN1, MAB21L1, NR1H4, OR4X1, PEX7, PPIAL4A, RBM28, SACK1F, SHROOM2, SLC5A3, SPR, TAAR5, TMEM100, TRIM31, TXNL1, ZNF264

Column: db08-0645_db08-0645[1].suppl.doc-2-Histone_H3K9me2_altered_gene_candidates_Promoter_Array_3
Caption: Online-Only Appendix
Genes (24): ACTR8, ALOX15B, BTN1A1, CDC7, CLU, DDX53, EFNA2, GML, HOXA3, KCNMB2, KLK4, NOTCH1, OR4Q3, PCDHA4, PLPP4, RARA, SAMD4A, SLC27A2, SYT3, TENT5A, TKTL1, TREX1, TULP4, ZNF226

Column: db08-0645_db08-0645[1].suppl.doc-2-Histone_H3K9me2_altered_gene_candidates_Promoter_Array_4
Caption: Online-Only Appendix
Genes (24): ABLIM1, AHRR, B4GALNT3, CBFA2T3, CTLA4, DDHD1, E2F2, ESX1, GLP2R, IL31RA, LAMTOR5, METRN, NLN, OR4K1, OSBPL10, PORCN, PRELID3A, PRPF31, RAD51AP1, SLC17A6, SYT16, TINAGL1, TNS3, ZNF132

Column: db08-0645_db08-0645[1].suppl.doc-2-Unnamed_6
Caption: Online-Only Appendix
Genes (28): AADAC, AGPS, CATSPER3, CLCA1, CST3, DSCC1, DSEL, GFOD1, GUCY1A2, HYCC1, IGFL4, IL1RAPL2, LPCAT2, MTCL2, NAPRT, OR4F15, OR8D1, PON1, PTPN20, RGPD2, SLC17A4, SLC25A51, STX2, SUMO2, THAP6, TNP1, TTLL9, ZC3H11A
